Gene lists read by software from the paper's tables and supplementary files (Rummagene). Names were converted to human gene symbols, whatever the organism studied; row order is not kept.

Genes (28): ENPP7 IL19 FETUB C7 HSP90AB1 SRC TGFBI LYN FCGR3B IGFBP7 APOM COLEC11 THBS2 ACY1 SEMA6B SELE FTCD AKR1A1 NRP1 IL1RAP GDF15 SERPING1 XPNPEP1 MMP12 CSF1R ANGPT2 POR FSTL3
Column: hc9-8-e0586.nxml-TABLE_2-Unnamed_3

Paper: PMC11608748
